Paper: PMC12468645
Source: Rummagene, which extracts columns of genes from supplementary tables. Genes are given as human symbols even where the study used another organism, and not in the table's order.

Column: diagnostics-15-02363.nxml-Table_2-Gene
Genes (8): RBM20 TNNT2 LMNA TTN DSP TPM1 BAG3 FLNC
